Paper: PMC9304387
Source: Rummagene, which extracts columns of genes from supplementary tables. Genes are given as human symbols even where the study used another organism, and not in the table's order.

Column: 41598_2022_Article_16623.nxml--Unnamed_0
Genes (8): FN1 SNAI2 SNAI1 TWIST1 BRCA1 GAPDH CHD1L TP53
